Source: Rummagene, which extracts columns of genes from supplementary tables. Genes are given as human symbols even where the study used another organism, and not in the table's order.

Genes (103): CTSG, PLAU, CA12, AHR, PTGES, MCL1, FAAH, DPP8, STS, CA6, RELA, NOS1, MGLL, AR, F10, GRM2, PLIN1, HRH2, CA4, NOS3, DNMT1, GRIA2, GALR3, CDK5, HDAC4, GPR35, CDC7, RAC1, HRH4, PARP1, CHRNB2, DPP9, GSK3B, F2, ESR1, CA5A, CA9, CYP21A2, MAOA, CTBP2, CA2, CYP2A6, CA13, TLR9, HDAC6, MPI, S1PR2, TADA2A, DPP7, HCAR2, PLIN5, CNR2, CHRNA4, NOS2, RGS8, CA14, KCNN4, NLRP1, NR2E3, MAP2, RGS4, PRSS1, TAAR1, HTR2A, CA7, ABCD2, TADA2B, CDC25B, CHRNA7, RIPK2, CA3, S1PR5, MMP9, PTPRC, CASP9, DRD5, SLC5A7, GSK3A, FOLH1, DAO, PIM1, HNF4A, DPP4, GRM4, CYP1A2, HPRT1, DUS3L, DRD1, HRH3, MIF, RORA, PNMT, ACHE, KIF11, S1PR4, CA5B, CDK1, ABCG2, FDPS, PPARA, ESR2, TERT, IDO1
Column: Table2.xlsx-Table_2A-Table_2A_Air_pollutant-specific_candidate_genes_retrieved_from_the_three_prediction_resources

Genes (66): TLR9, TERT, CA2, ACHE, TAAR1, MAP2, HPRT1, ABCD2, PTGES, CA12, CHRNB2, GSK3B, NOS2, CASP9, CA9, S1PR4, CA5B, GRM4, CA3, DNMT1, CYP1A2, GRIA2, ESR2, MCL1, S1PR2, DRD5, SLC5A7, NR2E3, CYP21A2, PLIN1, FOLH1, NOS1, CHRNA7, CHRNA4, CA4, TADA2B, ESR1, PNMT, CDC25B, GRM2, ABCG2, FAAH, CNR2, HCAR2, GALR3, RORA, MGLL, PLIN5, NOS3, FDPS, KIF11, PTPRC, PIM1, CTSG, DRD1, HDAC4, RIPK2, HRH4, GPR35, MAOA, MIF, TADA2A, CDC7, GSK3A, DUS3L, AHR
Column: Table2.xlsx-Table_2A-Unnamed_1

Genes (84): MAOA, CA14, AR, S1PR2, CA7, CYP2A6, TAAR1, CA4, ESR2, PLAU, FAAH, HCAR2, GRM4, TADA2A, GRIA2, IDO1, HPRT1, MIF, ABCG2, PLIN5, PNMT, CA2, DRD1, MPI, TERT, RORA, DNMT1, CA13, RGS4, CA6, CA5A, HRH4, PLIN1, CTBP2, CDC7, SLC5A7, AHR, GALR3, NOS1, CASP9, KCNN4, CA5B, CA3, PRSS1, DPP7, NOS2, MGLL, GRM2, NLRP1, CYP21A2, RGS8, HTR2A, DUS3L, NR2E3, MAP2, TADA2B, ESR1, S1PR4, GSK3A, DAO, PPARA, PARP1, CDK1, NOS3, CNR2, F2, RIPK2, DRD5, F10, RELA, HDAC4, ABCD2, PTPRC, S1PR5, CA12, TLR9, CYP1A2, KIF11, CA9, ACHE, FOLH1, FDPS, GPR35, CDC25B
Column: Table2.xlsx-Table_2A-Unnamed_2

Genes (63): DNMT1, PTGES, HNF4A, GPR35, RIPK2, RELA, RORA, DPP4, CA4, PTPRC, PLAU, ESR1, HTR2A, NLRP1, CASP9, TLR9, KCNN4, ACHE, NOS2, F2, MAOA, HRH2, F10, CDK5, MMP9, PRSS1, CYP2A6, CA12, GSK3A, CHRNA7, GSK3B, HPRT1, GRM4, NOS3, CA9, CDK1, CYP1A2, IDO1, TERT, NOS1, HDAC4, HRH3, PARP1, MGLL, HDAC6, PIM1, CA2, FOLH1, MCL1, PNMT, HRH4, S1PR2, ABCG2, MIF, KIF11, CTBP2, AHR, DPP9, RAC1, AR, PPARA, MAP2, ESR2
Column: Table2.xlsx-Table_2B-Table_2B_Pollutant-specific_provenance_of_the_63_gastric_cancer-associated_candidates_and_five_APRGSig_genes

Genes (5): MMP9, TERT, DNMT1, HNF4A, GSK3B
Column: Table4.xlsx-Table_4C-Table_4C_Cross-resource_evidence_for_the_locked_five-gene_APRGSig; Table7.xlsx-Table_7B-Table_7B_Gene-specific_contributions_to_the_patient-level_macrophage_contrast

Paper: PMC13600892
